Source: Rummagene, which extracts columns of genes from supplementary tables. Genes are given as human symbols even where the study used another organism, and not in the table's order.

Genes (15): USP10 RPS16 PSMA2 MAPKAPK2 ATP5MC3 HSF1 PPP4R2 DKC1 DBI PSMD6 G3BP2 CDC123 PPP4R3A BTF3 RPS6
Column: 12859_2019_3314_MOESM6_ESM.xls-Sheet1-Gene_Name
Caption: lung network. The details about these 15 lung genes are described in Additional file **6**  Additional file 6 Table A1. A table including the Entrez ID, gene names, corresponding eQTL ID, aliases and brief description of the 15 filtered lung genes

Paper: PMC6953167
